Paper: PMC12860159
Source: Rummagene, which extracts columns of genes from supplementary tables. Genes are given as human symbols even where the study used another organism, and not in the table's order.

Column: 12885_2025_Article_15473.nxml-Table_1-Gene
Genes (8): SPRR2G SAGE1 CASP14 LCE3C GAPDH OTOR SMR3B TBX19
